Paper: PMC6760027
Gene lists read by software from the paper's tables and supplementary files (Rummagene). Names were converted to human gene symbols, whatever the organism studied; row order is not kept.

Column: Table_1.XLSX-Tab_S2-Gene_Symbol
Caption: in SAS and OECM1 cells. The final consistency 170 genes were listed in the **Table S2**  The consistency expression genes  Click here for additional data file
Genes (154): ADAM8, ADGRF1, AKR1B10, AKR1C2, AKR1C3, AMH, AMIGO2, ANKRD37, AOC2, ARC, ATF3, BAMBI, BCL2L11, BDKRB2, BLOC1S5, BPGM, C1QTNF6, CAVIN2, CCBE1, CCN2, CD83, CDKN1A, CDKN1C, CITED2, CLCN4, CLDN11, CLDN15, CLMP, CLU, CRISPLD2, CRYBG2, CSF2, CSPG5, CYP24A1, DENND2D, DIO2, DLL4, DST, DUSP1, DUSP5, EFNB2, EGR1, EGR3, EPHB3, EPN3, ERRFI1, FAM209A, FAM222A, FAT2, FBXO10, FBXO32, FGFBP1, FHOD3, FICD, FOS, FOSB, FZD2, GADD45B, GADD45G, GBP1, GCNA, GEM, GPX2, HBEGF, HMMR, HSPE1-MOB4, ICAM5, ID2, IFI44, IL23A, IL33R, IL7R, JADE2, KCNJ15, KCNN4, KCTD13, KDM6B, KIF20A, KLHL38, KRTAP2-3, LSMEM1, MAFB, MAP3K8, MICOS10-NBL1, MYLIP, MYLK, NAV1, NEDD8-MDP1, NEXN, NME1-NME2, NOCT, NPIPB11, NPPC, NR4A1, NRG1, OLFML2A, OLR1, P2RY2, PARD6B, PCDH7, PDGFC, PHLDA2, PHLDB1, PLAUR, PLK1, PPAN-P2RY11, PRDM1, PRSS23, PTGS2, PYGM, RASD1, RASL11A, RFPL4A, RGS16, RGS2, RHOBTB3, RND1, RPL17-C18orf32, RRAD, RUNX2, SELPLG, SERTAD1, SESN2, SH3RF2, SLC20A2, SLC22A1, SLC30A1, SLC39A10, SNAI1, SOCS1, SP140, SPRY2, TAS2R5, TENT5C, THAP2, TMED7-TICAM2, TMEM81, TNFRSF10D, TNFSF9, TNIK, TNS4, TP63, TRIB1, TRIM16, TRIM6, USP17L2, USP17L7, VGF, WNT9A, ZBED2, ZBTB34, ZNF264, ZNF333, ZNF596
